Paper: PMC7488025 (part 1 of 3)
Gene lists read by software from the paper's tables and supplementary files (Rummagene). Names were converted to human gene symbols, whatever the organism studied; row order is not kept.

Column: 12920_2020_748_MOESM9_ESM.xlsx-Sheet1-NS_vs_WP
Caption: 111 (CS vs. DS and 532 (DS vs. WP) and presented in Suppl. Table **9**  Additional file 9: Supplementary Table 9. List of target genes of differentially changed microRNA in non-smokers vs. cigarette smokers, non-smokers vs. waterpipe smokers, non-smokers vs. E-cigarette smokers, non-smokers vs. dual smokers, cigarette smokers vs. waterpipe smokers, cigarette smokers vs. E-cigarette smokers, cigarette smokers vs. dual smokers, and dual smokers vs. waterpipe smokers
Genes (2415): SETD3, ATG2B, PDHB, DYRK1B, RICTOR, SLC16A10, PIAS4, HTR7, GALE, EDNRA, HLF, LINGO1, MINPP1, PHLPP2, TFDP1, RALGPS2, SLK, SKIC8, UBE2E3, CASKIN1, NGF, KNOP1, KLHL23, RAMAC, ZBTB11, RSPO2, EMP1, RPRD1A, KALRN, FAR1, SLC39A9, SLC22A5, SLC30A3, FKBP3, SOWAHC, FZD3, ASB3, RNF14, SYNGR2, GDF10, PPIB, MSTN, PCF11, HMCN1, VPS45, BACH2, PDE12, SEC14L1, CPA4, MOB1A, ANP32B, LIMD1, KCNJ11, TNFRSF1B, NEFM, TCF12, SPRYD4, IGF2BP3, CDKN1A, IL12A, PYGO2, MED8, CANT1, PHETA2, UBR5, TRIM63, GPR132, RAB27B, FUS, NUP160, PCGF3, TMEM243, WBP1L, DDAH1, NOTCH2, SLC5A6, ST3GAL1, HHLA2, RAB40C, RNF20, PI4K2B, KLHDC3, HDX, SEMA6B, CNTNAP2, GOLGA7, LIMD2, ZFP36L2, COIL, YWHAE, USP44, FGF17, SLC10A7, GDF6, RBM24, SPRED3, CSRNP3, SOX9, SMTNL2, TPM1, ZFP91, P2RX5, R3HDM1, TGFBI, MAPRE2, FBXO28, CAMKK2, RDH10, CELF3, MARS2, PTP4A1, KDM3A, UBE2E1, SKP2, IL6, BPNT1, ARHGEF7, FOXG1, RTCB, DPH3, TXLNA, TRIB2, ENTREP2, CHSY1, BCL2L1, NUP155, CENPK, HNRNPF, SCAMP5, SMC1A, RNF39, PRKAR2A, GALNT3, IGFN1, CNTFR, ZBTB34, SLC30A6, MOG, UNC5A, GPR75-ASB3, CRTC2, DAPK1, KDM5C, MTMR4, NDN, SDHD, MAP3K5, HMGN1, ATXN7L3, BSND, ANGPTL2, MSANTD3-TMEFF1, F11R, LEMD3, NDFIP1, CCND2, NAGPA, MATN2, CAMK2G, GABRB2, TIGD6, SCN3B, MDFI, SLC41A2, MSN, DESI2, NANP, PLXNC1, BCL2L11, SPTAN1, TIA1, TRIM23, PURB, DAAM2, PITPNM3, PPARGC1B, ANKRD46, SOX12, POGK, TMEM170A, CCDC97, ABHD14A, PBX3, HIF3A, EIF4E3, TCF4, MAFG, TMOD3, LYN, YPEL5, TTLL7, AEN, RNF138, EML5, ASPNAT, PLEKHO2, COL9A3, ATOSB, KLF11, LYVE1, ELN, PRPF38B, ZBTB10, HABP4, BEST3, DUSP4, LYSMD1, POU6F2, TRPM7, TSPAN14, TRIAP1, IFFO1, LSM11, ARRDC3, ALKBH5, ERG, GOLGA4, ERLIN1, SALL4, CYP24A1, ZBTB2, PTPRU, NKIRAS2, LIFR, GLUD1, KIF5B, GJD2, GABRB1, NAB1, GPR63, SLC7A10, NR2F2, DENND2C, CSPG4, FAM3C, COL4A1, MARCHF5, GRID1, OSTC, NUS1, LIMK1, LAMA2, DCAF15, HECTD2, TENT5A, PMAIP1, PKIA, ADAMTS8, SCML2, CNTRL, VPS37C, TNIK, DPP3, COL8A1, NDRG3, THBS1, RAET1L, PAQR8, MED26, PPP2R2A, SYPL2, SH3GL1, PAXBP1, LGI3, ROBO1, ZNF382, TFEC, HDGF, MMD2, LMO3, COL1A1, CXCR4, HMGN3, TOP1, PLD3, USP46, ERGIC1, DYNLT1, MATR3, ATP2B4, NUP35, AKAP6, P2RX1, NDST2, AP1B1, STARD7, INSM2, DDX19B, NET1, CORO2B, OSBPL6, FAM167A, MTUS1, ZNF689, DOCK7, USP21, MYLK, RTL5, CASP5, KLHL31, KCTD15, PAK3, MFAP3, RAD51, C1orf74, ZNF800, SDK1, EOGT, DUSP22, PPP1R14C, SRSF11, CTHRC1, HIVEP1, DPP4, ARID4A, MOGS, PGM3, TRIM71, CRELD1, PDPR, PTPN13, SOX2, HSPE1-MOB4, VSTM5, SETDB1, PRR15L, SENP1, CDCA8, MYL6, SLC10A3, COL13A1, MCF2, CDC42SE1, ACER2, USP38, ZBTB47, CDK5R1, INA, TGFBR1, SCN1A, CERCAM, BLMH, KMT5C, ANKRD27, HDAC4, FMC1-LUC7L2, TP53INP2, ADAMTS18, ARFIP1, CPD, RNF44, PLA2G15, LRIG2, EEF2K, NFATC2, GSTA4, PRDM12, HBEGF, KLHDC9, FHIP2A, LRIG3, TSLIG2, PAPOLA, STAG2, CD86, KCTD5, MAEA, FAM107B, DUSP1, GALNT2, SLC60A1, CPS1, MAP3K2, NPEPL1, LRATD2, DCP2, ARL15, DNAJC25, TAF5, FBXL16, PPTC7, TNFRSF11A, PTAFR, POLR3G, PRKRA, HOXD1, PAN2, COL21A1, RAB43, KCTD10, LRMDA, USP45, RNF145, VASP, DIPK2B, ACTC1, LPAR1, DCUN1D4, RNF38, LAMC1, WASL, STIMATE, ARPP19, CAV2, LGI1, GPR85, SLC25A32, SPRY2, RAB23, KCTD16, BTBD10, KRIT1, FKRP, SMCR8, MAP3K13, DLX1, SMUG1, P4HA1, GRAMD2B, TSC22D2, NIPAL1, SRSF3, CAMK2N1, UBE2V2, POP1, ARMCX1, TRIB1, TUBB2A, ETV3, VEGFA, PHC1, SATB1, TSPAN33, PHAX, EPHA4, CA3, PDE5A, GHR, UPK1B, ADAMTS9, DDX42, TEPSIN, SNAI1, CDK13, TENT4B, RUNDC3B, BZW2, BMP5, MAFA, CPEB4, VDAC1, VWC2L, CAMK2D, VCF1, USP33, IGLON5, SLC2A3, APPL2, ZNF24, SESN1, MBOAT1, IGDCC3, SH3GLB2, STOX2, DLL1, SH3BGRL, NREP, H3-3B, ARL5A, MMD, GLI3, SP8, ERCC4, TSPEAR, KLHL8, PARD6B, PAOX, VSNL1, PLPP3, TUBGCP3, IRF6, POLDIP2, PRDM1, SLC35F1, AIFM1, TMEM135, PRRX1, DGKD, BIN3, LDB1, CRYBG2, OSBP, PRMT2IP, SLC35F4, ULK2, VASH1, OSBPL3, ARMCX2, ANKRD1, CD276, GPX7, LRCH3, TRAFD1, CBX2, CBX6, ZNF280B, ERMP1, TSPAN18, RCN2, CITED2, ELOVL4, NHLH2, ZNF516, FZD7, PDGFC, SLC5A11, PPP4R2, AKAP11, NAA20, SEMA4G, RAB11FIP1, GALNT15, LARP4B, SLC22A7, BMPR1A, CPOX, MTDH, GPR61, HNRNPK, WNK3, ZBTB41, RGS9BP, ENPP2, SGMS2, CCDC43, MSRB3, CASP7, SYT9, ELAVL3, TLCD3B, PHLDB3, TGDS, THY1, RCN1, NLRX1, PXMP4, LGR4, PRPH2, POLE4, ADRA1D, MBD5, ATP11C, SETDB2, RBPJ, SCD, BAX, FZD5, DOCK2, N4BP2L1, ZBTB26, GMNC, CACNG4, FOXP2, SKIL, SEPTIN7, CHIC1, CACNB4, PBX2, VTCN1, RSBN1L, C5orf15, TBC1D15, VAPA, DLG4, TCAP, CDK6, TRAF4, SLC38A11, CA10, N4BP2, SAMD10, AQP4, STRN3, PCBP2, IDH2, CCDC91, ELF1, EAF1, GPR157, ZNF341, SKI, UBE2H, EN1, TMEM132A, LUC7L2, AKT3, GAN, ARK2C, MAP3K12, ALS2, ZMAT3, JUNB, SLC30A4, BCAP29, FAS, RMND5A, VAMP4, CELF4, GLDC, SPINDOC, GLUD2, CBFA2T3, AP3S1, TANC1, TNS3, TMEM179B, HMGA1, ADAM9, PLEKHH1, JAM3, SLC66A1, CYSLTR1, TMEM106B, RAD23B, XKR6, EFHD2, TVP23B, PAAF1, FAM184B, HOXA1, KBTBD7, EPC2, ERGIC2, RERE, MED9, ADA, UBE2F, C9orf152, VAMP7, TCF7, GIT1, RGS16, PPIC, SLC28A3, THRA, GREB1L, TIGD5, EPHB3, KIF13A, RFX6, SMAD7, FOSB, HOOK3, MXD4, PELI1, AAR2, STARD13, ISLR, ZNF641, KTN1, SGK3, ELOVL5, SEC63, TEAD3, NME6, PRDX6, RUNX1T1, FANCF, MINDY2, TNFAIP3, TTR, XKR4, ZNF774, VPS25, OSR1, ATG16L1, SYT1, YWHAZ, KCND1, IL10RB, MBTD1, RAB12, ZNF512B, TBKBP1, PABPC1L2B, FAP, TMPRSS3, ADIPOR2, GAS7, TSPAN4, EIF3J, GLS, CDK17, PEA15, KCNIP3, RCBTB1, TRAPPC8, LCOR, FN1, ISY1-RAB43, FOS, MAN1C1, RFTN2, PRRG4, LIPT2, NECAP1, HEYL, RB1, HDIP1, ADAM22, KPNA5, ANXA4, CACNA1A, DLX5, FXYD5, PI15, PCDH20, EIF4E2, TPD52L2, BTF3L4, YRDC, RRM2, SIDT2, ZMIZ1, RAP2B, SMIM14, ZBTB8A, MED6, TMPPE, SEMA4C, LIF, KCNIP2, SINHCAF, GALNT1, KLHL42, RAB5A, BRWD3, MAML1, RNF2, KCNJ2, TNFRSF19, ATXN7L3B, SLC12A9, INSIG1, CBFB, ARPC4, UBTD1, BCL11B, CLK2, H3-5, C2CD5, SMNDC1, COL15A1, AGO4, SMARCD1, SGTA, DSC2, UQCC1, LOXL2, GPR34, PEG10, PCSK5, ETNK2, TUSC3, ZBTB16, SH3BGRL3, WASF1, TRAF3IP2, PPCS, MTX1, CPNE8, RFLNB, SIX1, COL5A2, OSTF1, RABGAP1L, BDNF, TMEM229A, UHRF2, TMED2, PLEKHA5, RASL11B, LRRC17, PPIH, MAL2, MAPRE1, KCTD21, COL5A3, RRP1B, CCNY, TMEM236, FOXJ2, BZW1, ZNF784, LUC7L3, POLE3, GDPD1, ATOSA, DTX4, DPYSL5, MRPL49, NAP1L5, CADM2, HOXD4, ESCO1, SMARCAD1, KBTBD6, RCC2, IRS1, ANO4, CASP3, ASXL3, RABEPK, NTF3, B4GALT6, TET1, PLEKHG7, AKAP5, AKIRIN2, GALNT7, FOXQ1, DNMT3B, CRLF3, SCHIP1, EFNA4, NME2, CCNI, LPL, PPP2R5A, COL7A1, ZNF282, RALGPS1, GEMIN7, SNAP25, GLIS2, GRAP2, BAK1, KLHL3, SEC62, NANOS1, IQSEC2, ABHD17C, EMC7, URM1, DMRTC1B, GARRE1, GSDME, RNPS1, TNFAIP1, SWT1, KCNRG, CAT, GPX8, G6PC1, CLCN3, ZFHX3, EDN1, NIPSNAP3B, PDGFB, UGCG, BMP1, SRGAP2, FBXO11, USP42, PRR18, RUMY2, PLEKHF2, IFNG, CCDC148, NPR3, ARG2, DHX15, LRRC20, TAF11, ASAP3, CCNYL1, PGCKA1, TMEM181, TMX1, PFN2, KCNAB3, CCL22, IGF2BP2, SEC16B, C9orf153, SLC25A18, YOD1, ZNF570, PLP1, OXR1, MYCN, NTNG2, AP4E1, UBE2D3, HMGCR, VSX2, ITGB1, FBXW4, SYT7, SAMD12, STK39, NKRF, PBX1, DLGAP1, DDI2, MCL1, KLHL13, PDIA6, HOXA10, ARRDC4, TBX5, COL1A2, VGLL3, DNAJB9, EFS, AFF2, CALU, MYO5B, KLF10, UBE2J1, RNF220, EED, MLLT11, FAM133A, GGCT, PTPRD, ISL1, RFX7, MBNL3, MTSS2, TERF2, CD274, ERC1, CDKN2B, YBX2, PFKM, GABRA6, ZNRF1, SLC4A4, SPRED1, SERPINE1, LDLRAD3, SMARCD2, GNAI1, NCK2, GCFC2, SHPRH, FREM2, EDEM3, CEP76, PPIP5K2, RORC, CHFR, SEC61A2, ZNF202, CCL1, KPNA4, PALM3, RASL10B, RSBN1, CHUK, LIN7C, TGIF2, COL11A1, NAALADL2, PXT1, SNX2, SUN1, CRK, ANP32E, RHBDD1, ELAVL2, TMPRSS2, NDEL1, ACVR1, WWP1, TACR1, DAGLA, SLC6A15, APBB3, XPNPEP1, ESPL1, DNAJB1, KLHL28, PGRMC1, CCNC, COX5A, LRRC58, CACFD1, TDG, SOCS3, MAPK14, OSBPL7, STX16, SLAIN1, BLOC1S6, LBR, PGGT1B, MOB4, LMX1A, ABCC10, ABCC5, RHOQ, DENND6A, GK5, ACVR1C, SLC17A7, BANP, SLC71A1, NIPSNAP3A, TPM4, CEP97, HOOK1, STARD4, CYYR1, ZC3H10, TMUB2, BAG4, MSANTD2, STX2, RRAD, FSD2, CERT1, FLI1, LRRC57, SPHKAP, STRN4, MYORG, DDIT4, RAB15, COL2A1, HAS2, CDC34, FBXW7, NXT2, NKD1, CAPN5, PLK3, IP6K3, RNF11, MOB3C, SLC35B3, ZNF367, EIF3L, XRN1, ZFP36, AHCTF1, NEUROD1, HIC1, FNIP2, NPAS3, YWHAQ, CBX3, MSX1, KIF26A, TBC1D7, EMP2, ENKD1, SLC25A30, EPHA3, KMT2C, ADAMTS2, SSR3, KCNQ4, LHX5, TMEM170B, BRD10, FAM135A, ALX1, ANKRD10, SEC23A, BCL2L2, FNIP1, CCT3, SLC16A14, PIGA, CHIC2, AZIN1, KCNJ3, KCNC1, IGSF1, POLR3D, ABL2, LRRC8A, PIP4K2B, PHACTR2, CMTM3, TECPR2, TNFRSF1A, TPPP, TMEM108, ARID3A, NR6A1, AP2A1, C11orf87, CNIH4, CYB561, AP1S1, SH3BP5L, PROM1, CLASP2, UTRN, PIK3CB, REV1, WDR82, SLC52A3, MSH2, FOXO3, CHD1, SERP1, NECAB1, OTUD4, CHSY3, NALF1, CTPS1, RGS17, WDR1, MYO1F, ANKRD17, SMAP1, ZNF391, UPRT, RNF7, ZFAND5, PCTP, CREBL2, GNG10, OSMR, DDX5, CYRIA, NME1-NME2, AHCYL1, PCMT1, IREB2, LBH, MAP4K3, TMC7, MAPK6, DAW1, VAMP2, ATG13, NPM3, B3GNT7, TRO, CYCS, TNFSF9, MED28, RSRC2, HOXB8, TMEM121B, CTNNBIP1, SRGAP3, LMBR1, ZNF697, PCDH19, CCNJ, CORO1C, MARCHF1, ATG9A, MEX3A, KDM4B, NFIX, GPR180, CTBP2, MIPOL1, TMSB4X, PDCD10, TUBB2B, IFI30, PLEKHO1, CRCT1, PTEN, MSL1, ZC3H3, HBP1, PARP8, ATG5, AGO3, MIF4GD, MAPK7, MARK1, RAG1, SYS1, VIP, SPSB4, BRI3BP, GNA13, ARPC3, HMGCS1, SLC8A2, CHST2, MYCBP, PALS1, ETV4, FAM13B, ICOS, PRSS22, G6PD, NR4A2, STC1, GCLC, SLC20A1, PAN3, METAP2, TARDBP, ZNF608, GRID2IP, BEGAIN, CSNK1G3, ZC3HAV1L, SLC5A9, COL25A1, MOV10, RNF111, PITX2, PRKAB2, PPP1R16B, CD69, TMEM184B, MAU2, GPR37, E2F6, FAM222B, SMAD1, MCTP1, NRK, KLF13, CTH, PALD1, TRAF5, CBL, JAK1, CTDSPL2, GEMIN2, SEMA3A, OSTN, MEDAG, MSI2, THRSP, SLC24A4, E2F7, ZNF70, GNG5, AMMECR1L, TLNRD1, FAM110B, CUEDC1, WDR48, SLC36A1, SPARC, RBM22, ID1, LMO4, TAMALIN, ACTR3C, TXNDC5, HNRNPA3, MKRN3, ZNF521, NID2, GNPDA1, SH3RF1, ZNF879, CCDC117, SYT2, ADPGK, SNX30, ZNF469, DAZAP1, TRABD, ZBTB8B, LTBP4, ARHGAP20, ELOF1, COL19A1, HLX, ISG20L2, ZNF10, ONECUT3, APPBP2, CHD7, CLDN12, CEP44, ITGA4, CYB561D1, PSEN2, GPAM, FAM241A, ZNF366, NHLRC3, PIGX, NHLRC2, ARVCF, TTC31, YPEL2, FGF18, UBTD2, SRL, PTBP1, FAM81A, NCKAP5, GRPEL2, YTHDF3, NFIA, ST3GAL6, GPR137C, ACTN1, CNOT8, COQ10B, KCNA5, HELZ2, CNTN4, SOCS1, SRSF7, STRBP, CCNF, AKAP13, AMFR, GTF2I, FOXD1, SBK1, VASH2, RNF122, FZD2, ZNF804A, YWHAH, NINJ1, SERPINH1, RAB32, LRP12, BCOR, MACROH2A1, ASH2L, ERLIN2, KREMEN1, MEIS2, RIPOR2, HAS3, UBE2I, BBC3, HRK, PANX2, IGFBP5, TRPC6, REV3L, CTNS, ARF4, CD81, KLK10, IGF2BP1, BTBD3, IQCB1, ADRB2, GRIP1, SRSF1, UNC13B, ASB4, SERBP1, WASF2, KCNJ6, ABHD4, SLC25A22, RAC1, DKK3, HEPHL1, PTPRS, CRISPLD1, BCAT1, ZBTB37, GATM, STAT3, CGNL1, EPG5, ZPBP2, SEC22C, PDGFRB, CCN2, STAC, FBXO30, KCTD17, FBXO3, SNX16, PLPP6, HSPE1, LYSMD3, CAPN7, TMEM65, SHMT2, FEM1B, SOCS6, SOX5, COL4A6, THAP9, ARHGAP24, TAF4B, AMOTL2, PCGF5, AMER3, SMARCC1, SOX4, DIABLO, DPY30, LMBR1L, NFIC, RAP1B, MAP3K7, SULF2, SFXN3, SEC31B, PDIK1L, EFNA5, PICALM, RAB30, PDE7A, ARL8B, PCYT1B, ITGA11, CDON, GPR156, ZPLD1, TMEM87A, GRB10, POGLUT2, TLX2, ARL4D, NKAPD1, CDK14, ZNF362, PIK3R1, EXT1, E2F5, MZT1, UCP3, SURF4, PCSK6, GPR150, JARID2, SF1, PPP1R13B, IMPG2, SLC35A4, MARCKSL1, FNBP1L, TAGLN2, MAPK10, MAFB, TAB2, ARHGEF38, EXTL2, CPSF7, SLC25A24, PLA2G3, PCBP1, MAZ, BACH1, SOCS2, GOLGA1, ADO, RNF34, PAPOLG, STX3, RTCA, SKIDA1, CDH22, NKX2-4, ATP8A1, OVOL1, MARCHF9, STARD3, JAKMIP2, MLIP, MIDEAS, IRS2, ADD3, NFATC2IP, MASTL, DDX19A, CLEC2L, CALM2, CD200R1, SPRY1, AMER1, COL6A2, ABCB9, CEP135, MFSD11, PSRC1, USP47, MRPL17, CAPZA1, ASF1A, LRFN2, ICMT, PAQR6, KXD1, ARL6IP6, KRAS, CCL3L3, SOCS4, SIX5, KLHL25, ZNF451, CRTAP, NAV3, CUL2, TMEM178A, TMCC1, PPP1R3D, FKBP4, PIGU, CDCA7, MMP11, DLGAP2, FKBP14, COL9A1, HTR1E, WNT9B, KLF5, KANK4, KIF3B, CCDC144A, RTL9, MED12L, DGKZ, NAPB, EPM2AIP1, CYP46A1, DUSP8, TIMM23, GNPTAB, CXCL11, CREBZF, GABRA5, STRIP1, MIER1, TCIM, NUCLEOLIN, RUMY4, GPR6, ATP5MC3, CHEK2, EIF1AD, SHROOM4, INSR, HCN1, ABHD6, NIPSNAP1, DCAF12L1, CPSF4, C8orf44-SGK3, MYEF2, AMOT, TADA2A, CERS2, DPYSL3, C12orf76, BRD2, PAX3, STX17, GNS, RTN4, NDFIP2, FZD4, PRKACB, IGF1R, XKR7, MED22, LARGE1, GPR137, TMEFF1, SLC44A1, ZNF688, TTC39A, MRPL3, ELF4, TNKS2, BACE2, KCNC2, YTHDC1, PURA, CCDC85A, CALB2, LPGAT1, DTX2, SLC25A4, HNF4G, DERL2, TTPA, ZNF148, MARCKS, GXYLT1, ZNF26, PLEKHH2, SIAH3, CFDP1, SDAD1, TTK, MBTPS2, ARHGEF15, AHR, RYBP, CCNK, CNN3, DCX, CSNK1A1, GPAT4, SESTD1, ZC2HC1C, MAP6D1, KLF9, MON2, CFL2, DNM3, CALM1, ADAM15, SLC35D2, FAM91A1, POLR1C, BTBD9, LANCL1, MINDY3, COG3, CCNT2, COL22A1, RMI1, SRI, SPTLC2, HIC2, SLC6A1, PGP, DLGAP4, GYG2, ANXA2, RPUSD2, CCSAP, CTNND1, ATAD2B, MAP3K1, IPO7, DCTN2, ZSWIM6, SGK1, ZBTB43, TRIM9, SENP5, FAM13C, DMP1, C2orf69, YBX3, CLP1, CABP7, ITGA6, TSC22D3, GPR50, SCN4B, RHOBTB1, TMEM26, TMEM41A, SAMD4A, BNC1, CDV3, ADRB1, PRR3, LASP1, HS3ST3B1, LRRC8B, IL10, RUBCNL, LHX8, SENP2, ARF5, SLC39A11, IDH1, TIMM8B, UACA, SYNGR3, NR1H3, NRBF2, XKR8, VPS26B, ATP2A2, SLC16A1, SRSF9, DUSP16, NASP, CPEB1, TMEM134, TMEM169, SIDT1, RRBP1, PARG, ENHO, IKBKE, HLA-DQA2, KCNS3, WDR37, CHRNA7, DUSP9, POTEM, IL13, TKT, TMEM234, USP6, MTSS1, NPSR1, LAMTOR1, DOLPP1, NFIB, COL24A1, APBA1, REEP3, COMMD2, ZNF580, MFAP2, RNF19A, RAI2, GFPT2, HSDL2, KCNC3, RAB3IL1, UBXN2B, FRZB, WNT9A, CCL7, METTL23, PDCD4, EML6, RAP1A, IRX4, CALN1, MEF2D, POLR1D, KLHL20, CEMIP2, EIF2B1, MIOS, PGAP2, SUCLG2, GTF2B, TMEM183A, ZNF473, PARM1, CALCR, TMOD2, RAB11FIP4, MTMR9, BEND7, RAPGEFL1, DNAAF9, HMGA2, PPM1E, MED21, CDKL2, LSM14B, MPZL1, ZSCAN20, SNN, SLC6A5, NEUROD4, MLLT10, TRAPPC14, CHODL, MEGF6, TMEM255A, DLL4, NFKBIE, SLC1A4, PDHX, NSMCE2, XK, TSC1, NARF, ABL1, BEND4, CCDC71L, TET2, LIMK2, SLC30A1, LRCH1, QDPR, DBF4, GAB1, CARF, EHD2, KRT80, GJA1, MXI1, ALKBH1, TFEB, KCTD20, FXR1, AGPAT4, NOL4, JUND, PIRT, ELP6, AMMECR1, GIGYF2, PDCL, XPO6, COL4A2, NCOR1, ORC2, EOMES, FAM13A, ELF2, ADRA2A, CDC42, CCNJL, ELMO1, CSAD, PNPO, MAF, SLC25A34, CDC37L1, SMIM17, TRANK1, FBXO45, PRMT6, INSRR, PRICKLE2, EVX2, INO80D, SLCO3A1, CNOT6, GCNT4, ARID2, POGZ, RBMS1, DMRTA2, RAB4B, ABI3BP, TIMM17B, DIAPH2, ZNF200, VANGL1, KCNA6, TMEM143, PTPRK, PON2, RAP1GDS1, MIB1, SH3RF3, MEST, PLEKHA8, HNRNPU, SUCNR1, NETO1, VAPB, ARID3B, ABCC8, C8orf58, SNCB, KIF5A, ASAP1, ZNF281, MEOX2, IL1RAP, FBXO32, SLC37A3, WDR26, EMB, CAAP1, DGKE, HOMER1, GCH1, PRDM5, CALM3, ABHD2, GLCCI1, PPIL3, SEC61A1, CAPN3, PIK3R3, VKORC1L1, AXL, TIMP3, NRAS, MYBL2, ISLR2, NKAIN1, KIAA1958, RBFOX2, REST, KDM5B, HSP90B1, PRPS2, ITM2B, EIF1AX, CMPK1, FASLG, SP2, TLL1, NEXMIF, SHOC2, DPP8, ACSL6, TNPO2, RAD21, IFFO2, COL27A1, ATXN1L, RIT2, DNAJB11, SCAF8, SOX13, GTPBP2, MAP2K3, TTLL4, TPM3, SLC25A27, C19orf47, NEK9, CCNL2, CDH20, EMX2, FUBP1, TASP1, DNAJC25-GNG10, PGM1, BSCL2, SMIM3, YY1, RASA1, VTA1, FGF20, ETS1, RPS15A, TMTC3, PTBP3, NXF1, FBXL14, FAM193B, POLR2D, STX12, POTEG, DLST, TET3, DPH1, NRXN3, SCYL3, KLHL36, PPP1R3A, ADAMTS5, ZDHHC21, STC2, INTS6L, POGLUT1, VIM, WDR44, SLC16A2, SEC23B, EPB41L4B, PRKAG2, VIPAS39, ZFC3H1, EHMT2, JAZF1, IHO1, TTL, MXD1, MAB21L1, FAM234B, DPF2, PIP4P1, PDP2, EBPL, UPF2, NEUROD6, C1GALT1, ASPH, TRIM41, C9orf72, MBNL1, ABHD17B, HS2ST1, CDIN1, SS18L1, TPK1, RAB38, ADAMTS7, SNIP1, RTN4R, CCNE2, ADAMTS17, B3GNT5, RUNX2, GPCPD1, ACAP3, CCL3, KLHDC8B, AP1AR, DNAJC13, MIX23, ABCB6, E2F2, PRPF40A, TRIM2, RECK, ADAM12, CAMK2N2, CCDC178, PRKAA2, GTF2H1, ARHGAP28, ETFA, NABP1, EGLN2, FTL, KCTD8, ACTB, RSAD2, SLC6A14, CELF2, DTWD2, GUCY1A2, IQCJ-SCHIP1, RIOK3, BLCAP, SLC25A15, GNAL, JAG1, SLC5A8, ZNF583, OTX2, DCUN1D2, PEX5, KITLG, ZCCHC17, MYO6, IGF1, LOXL4, CACHD1, C1QTNF6, TMEM178B, PDSS1, MBLAC2, SLC6A9, XKRX, IL17RD, COL6A3, CDC25A, SLC2A12, STIM2, BET1, STXBP1, EIF4G2, PSMD7, CHST10, PTHLH, CDC7, DYRK1A, PIGF, EWSR1, SNAPIN, MLF1, PKN2, STK38L, GSKIP, MGA, MIA3, MEX3B, PPID, SLC9A9, RAB22A, CSGALNACT2, SH2B3, SCAF4, RALB, SALL3, RNF141, AKAP12, FIGN, TBC1D10B, PLEKHA1, ARL4A, GNAI2, B3GAT1, VAT1L, ADAMTS15, COL4A5, DCAF7, PRKG1, PTMA, DCAKD, SLC35D3, GATA5, FERMT2, NRBP1, PDS5A, ST6GAL1, ZNF385D, SECISBP2L, MAP7D1, CPED1, ENTPD7, HTRA3, RTKN2, PCSK7, ELAVL4, ZKSCAN3, TUBD1, NUDT11, ADAMTS10, EIF4E, EYA4, RHEBL1, STARD3NL, KDM5A, CHRD, SPAST, HAND1, BTG2, MECOM, NELL2, ITGA8, LCMT1, RSPO3, TM2D2, ARHGAP19, HAPLN1, SVIL, ATP8B4, CPEB2, PPM1D, ADAM19, PEX11B, CHL1, CREB5, IGDCC4, FRMD4B, CDK4, FMN1, ZCCHC3, HMGB3, RWDD4, PMP22, FNDC3A, PLXND1, ZNF710, NCOA4, FRAT2, DCBLD1, BMF, GNG12, FAM43A, SYN3, TRIM17, R3HDM4, VPS37B, FBXW9, OLIG3, PXDN, FSTL1, NID1, COPS2, SYNCRIP, MCMBP, MIEF1, KIF2A, PCLAF, SNX18, ZNF518B, BMP10, TENT2, ATP6V1A, ELP1, RNF135, PER2, COL3A1, LIPH, CNR1, ZFYVE26, NKX6-1, ZFP36L1, ITGB8, LTBR, GLRX, SNX10, SLC43A2, TMEM121, VAV3, ANKRA2, ELMOD2, CILP2, COL14A1, OMG, RCOR1, MDM4, EPC1, TMEM68, PARP16, NRSN1, BCL7A, SMS, CCR7, HACE1, CRY2, HOXB1, YBX1, GPR26, CPLX2, HOXA11, HOXC11, SMPD3, CARS1, USP34, AMT, PSORS1C2, ZKSCAN4, SFPQ, SMARCB1, TGFB2, CPEB3, STAT4, RIMOC1, JDP2, ZNF280C, LHX9, NEGR1, BECN1, RUFY3, STK40, ZNF597, REL, ITSN1, PC, TFRC, RBFOX1, PPP1R3B, STMP1, HNRNPA1, SIRAL2, LCLAT1, KMT2E, GABPA, ADRB3, HAND2, RNFT1, ZBTB18, UBE2G2, GPATCH3, UFM1, DDX3Y, SNRK, GNG2, BEAN1, BRPF3, DGKH, ANKRD34B, RAB8A, MDK, DHX57, TBC1D13, P4HA2, FBXO33, MATCAP2, MICAL1, GOLM1, ARHGEF12, CLPX, PBRM1, ZC4H2, RRAGC, ABCB7, METAP1, SPOPL, ATPAF1, GID8, SCN9A, CTTNBP2NL, ARCN1, GSG1L, CD164, STRADB, UST, LIN28A, MYL12A, MAN1A2, ARL17B, COX17, SLC45A4, STAB2, PDGFA, UBFD1, CMIP, PEX5L, VCPKMT, SLC25A44, CELF6, PAPPA, IL1RAPL2, RANBP9, SRSF10, TBX21, SNCAIP, PHF1, SCN1B, HELZ, SCO1, IER5, RASAL2, FADS6, HSPD1, AKAP19, NIPAL4, CEP164, ZBTB39, UBAC1, KLF4, CEBPD, TFAP2C, VHL, FAM168B, HAPLN3, CHST1, THAP12, WARS2, BDKRB2, ANKRD52, PXK, RARG, S100A10, JPH4, ID3, LIN28B, DEXI, NEK3, C3orf52, LMLN, CLTC, CCN4, CCND1, FUCA1, DBN1, RASGRP1, ZNF275, PALM, RARB, HOXB4, TP53, PSME4, INPP5A, PIP4K2A, PSMA4, VOPP1, NME4, NBEA, SIRT1, STEAP3, SNAI2, CCL3L1, TARBP2, PGD, NUDT10, CASK, GALC, RAB7A, PHF6, RASD1, HAPSTR1, EEA1, THAP8, TSC22D4, SMIM15, TGFBR3, NPAS2, FOSL2, SNX24, CNKSR2, FBN1, KCTD3, USP48, CYP19A1, ARHGAP21, MYO16, GALR1, NKX2-2, SREK1IP1, PPP3CA, DCAF12, TBPL1, ABCE1, DRC9, SPIRE1, ACP3, BLOC1S5, GPD2, TWF1, RDX, NAA40, SNAP23, SLC35A2, LRRC8D, NKAIN2, INSIG2, WDFY1, ITGB3, ANKRD13B, S100A8, RAPGEF4, MICOS10, PLAG1, ATL2, SLC29A3, STXBP5, GIPC1, ANKRD29, UNC119B, SCOC, LRRC59, NOVA1, COL4A4, ZBTB5, ZSCAN25
